Paper: PMC6510804
Source: Rummagene, which extracts columns of genes from supplementary tables. Genes are given as human symbols even where the study used another organism, and not in the table's order.

Column: 41420_2019_170_MOESM1_ESM.xlsx-Feuil1-Name
Caption: Aspirin deregulated genes
Genes (80): ABAT, ABCC2, ACOX2, AGT, ALB, AMBP, ANKS4B, APOA1, APOA2, APOA4, APOB, APOC2, APOC3, APOH, APOM, AQP11, C2, C3, CDHR2, CFB, CFI, CLRN3, DDC, DQX1, ENPP3, ENTPD2, EPHX1, EPHX2, EPS8L3, ERICH4, F10, F13B, F2, FABP2, FCGRT, FGA, FGF1, FGF2, FXYD1, GALM, GATA4, GIPC2, HABP2, HEPH, HGD, HIF3A, HNF4A, IGFBP1, IL22RA1, ITIH2, ITIH3, LAMB3, LGALS2, LRP2, MAOB, MGST2, MTTP, PLA2G12B, PROZ, PXK, RAB17, RBP2, SEC16B, SELENOP, SERPINA1, SERPINA10, SERPIND1, SLC10A5, SLC26A1, SLC3A1, SLC7A9, SLCO4C1, SOAT2, STARD4, TF, TMEM140, TTR, UGT1A6, VIL1, VTN
